Source: Rummagene, which extracts columns of genes from supplementary tables. Genes are given as human symbols even where the study used another organism, and not in the table's order.

Genes (25): SDHB SDHAF2 MAML3 ATRX CSDE1 IDH1 TMEM127 NF1 HRAS VHL MAX FH KMT2D TP53 SDHA RET BRAF ARNT SDHC EGLN1 SDHD SETD2 EPAS1 KIF1B MEN1
Column: dgaf584.nxml-Table_1-Unnamed_0

Genes (10): VHL MAX SDHD NF1 EGLN1 EPAS1 SDHC TMEM127 SDHA RET
Column: dgaf584.nxml-Table_2-Pathogenic_variant

Genes (14): SDHD VHL MEN1 MAX TMEM127 SDHC FH EGLN1 SDHB SDHA RET NF1 SDHAF2 KIF1B
Column: dgaf584.nxml-Table_3-Pathogenic_germline_variant

Genes (5): HRAS EPAS1 NF1 VHL RET
Column: dgaf584.nxml-Table_4-Pathogenic_somatic_variant

Paper: PMC12819860
